Paper: PMC2441802
Source: Rummagene, which extracts columns of genes from supplementary tables. Genes are given as human symbols even where the study used another organism, and not in the table's order.

Column: gkn248.nxml--Gene_name
Caption: ribosomal proteins and 22 translation-related genes (such as the translation initiation factors or EFs) (**Table 1**)  Relationship between TOP gene candidates and translation-related genesEEF1A1EEF1A2EEF1B2EEF1DEEF1GEEF2EIF2B5EIF2S2EIF2S3eIF3kEIF3S1EIF3S10EIF3S2EIF3S3EIF3S4EIF3S5EIF3S6IPEIF3S7EIF4A2EIF4BEIF4G2WBSCR1EEF1E1EIF1AXEIF1AYEIF2AK3EIF2B1EIF2B2EIF2B3EIF2B4EIF2C1EIF2C2EIF2C3EIF2C4EIF2S1EIF3S8EIF3S9EIF4A1EIF4EEIF4EBP1EIF4EBP2EIF4EBP3EIF4EL3EIF4ENIF1EIF4G1EIF4G3EIF5EIF5AEIF5BSUI1TSFMTUFM
Genes (51): AGO1 AGO2 AGO3 AGO4 EEF1A1 EEF1A2 EEF1B2 EEF1D EEF1E1 EEF1G EEF2 EIF1 EIF1AX EIF1AY EIF2AK3 EIF2B1 EIF2B2 EIF2B3 EIF2B4 EIF2B5 EIF2S1 EIF2S2 EIF2S3 EIF3A EIF3B EIF3C EIF3D EIF3F EIF3G EIF3H EIF3I EIF3J EIF3L EIF4A1 EIF4A2 EIF4B EIF4E EIF4E2 EIF4EBP1 EIF4EBP2 EIF4EBP3 EIF4ENIF1 EIF4G1 EIF4G2 EIF4G3 EIF4H EIF5 EIF5A EIF5B TSFM TUFM
